Paper: PMC4020015
Gene lists read by software from the paper's tables and supplementary files (Rummagene). Names were converted to human gene symbols, whatever the organism studied; row order is not kept.

Column: v1.xml-Table_4-Symbol
Genes (19): ARPC3, RAP1A, GNAS, MAPK1, GRIN2C, GNB1, ITGB1, GRIN1, MAP2K1, WIPF1, SOS2, ABI1, PGF, ACTR2, RAP1B, CFL2, GNAQ, NCK2, RAC1
